Paper: PMC8528301
Gene lists read by software from the paper's tables and supplementary files (Rummagene). Names were converted to human gene symbols, whatever the organism studied; row order is not kept.

Column: pone.0258579.s003.xlsx-Male_VD3_Suf_vs_Def-Well
Caption: while no differences were observed between male VD3 sufficient vs. deficient mice (Fig 1A, **S1 Table**)  Gene expression (qPCR) data from VD3 sufficient and deficient C57BL/6 mice duodenum.(Data supporting Fig 1).(XLSX)  Click here for additional data file
Genes (22): BAG6, F10, GPANK1, F12, H1-0, LPL, PRB3, F2, ATP5PF, F8, F11, F7, F5, CLIC1, HMX1, F9, WHR1, RLN2, C6orf47, MSH5, HSPB8, F3
